Paper: PMC6481945 (part 1 of 2)
Source: Rummagene, which extracts columns of genes from supplementary tables. Genes are given as human symbols even where the study used another organism, and not in the table's order.

Column: NIHMS1010161-supplement-Suppl_Tables.xlsx-S1e-Table_S1e_Driver_genes_evaluated_for_inactivating_mutations
Caption: 9 clear-cell, 3 mucinous, 2 undifferentiated, 2 endometrioid, 1 mixed, and 9 unclassified subtypes (**Table S1a**)
Genes (298): NPM1, MNAT1, MED12, PTEN, FLCN, POLM, HELQ, GRM8, IDH1, CDKN1B, MET, KIAA1217, POLQ, FANCE, RAD51C, SMARCE1, CDK4, FGFR3, ESR1, H3-3B, GPC3, RARA, EGFR, VPS13A, RNF43, CHAF1A, RAD23A, TACC3, POLE, CETN2, ERBB2, ERBB3, CSF1R, EMSY, PRKAR1A, BRCA2, RPA1, APEX1, SDHB, XRCC4, WAS, NOTCH4, IGF1R, NF2, NCOA3, AURKA, JAK3, PHOX2B, MPL, CDK7, ETV4, REST, ATR, ETV1, ERCC5, ANK3, MLH1, TOP1, PRKACA, POLH, IKZF1, ZFHX4, MSH3, PMS2, UNG, FH, FANCM, PDGFRB, CBL, SMARCA4, RAD50, TSC1, PPP2R1A, CDK6, XRCC6, MSH2, BARD1, CHEK2, DICER1, SMO, SPEF2, EZH2, ALK, AXIN2, XPC, GATA1, CDC73, H2AX, EXO1, CDKN2B, BLM, CYLD, SDHAF2, FGFR2, PBRM1, MLH3, RECQL5, ERCC1, POLD1, POLN, EXT1, NBN, PRKDC, CALR, SUFU, POLI, ATRX, SMAD2, MAP2K4, ROS1, PRSS1, AKT2, IDH2, ERCC8, MRE11, CCNH, XRCC5, TERT, MEN1, GNAQ, FLG, WRN, NEIL2, FLT4, ALKBH3, XRCC3, POLK, NTRK1, ERCC4, TNFAIP3, MDM4, PARP1, CEBPA, MYCL, SMARCC1, BMPR1A, ACVR1C, FANCF, NOTCH3, CDKN2C, SMAD4, NKX2-1, ERCC3, XPA, GNA11, ERBB4, RAD23B, MDC1, BAP1, CACNA1S, ACVR1, DNAJB1, NEIL1, GTF2H5, TSC2, EWSR1, PMS1, FOXL2, RAD51D, BUB1B, SLX4, RIPK1, POLB, FANCL, XRCC1, FCGBP, AXIN1, KIF3A, ABL1, CIC, AKT1, SIGLEC10, ZNF426, RUNX1, CCND1, PTCH1, LIG1, BRIP1, POT1, DNMT3A, BCL2, RECQL, MMS19, RPA2, RAD51B, ATM, ODAD2, USH2A, JAK1, SF3B1, DRD4, MDM2, NOTCH2, MYC, NTHL1, OR52B4, PAX5, ETV5, RECQL4, GATA2, ASXL1, DDB2, FLT3, BCR, TSHR, FBXW7, SMARCA2, DAXX, MUS81, FANCG, RET, CTNNB1, TGFBR2, EME1, APEX2, SDHC, FANCA, CDKN2A, PALB2, NAA16, XAB2, VHL, FANCD2, H3-3A, DDR2, OGG1, IGF2R, FANCC, TET2, BTK, ALKBH2, EP300, DDB1, RELN, AR, FGFR1, KDR, SMAD3, TMPRSS2, SLC2A7, HYDIN, HNF1A, MAX, ERCC6, KMT2C, CCNE1, NFE2L2, MAP2K1, NF1, PNKP, MYCN, SMARCB1, APTX, PDGFRA, POLG, STAG2, PTPN11, TP53BP1, POLL, ERCC2, STK11, JAK2, SMARCD2, FANCI, SBDS, WT1, KIT, RAD51, MYD88, GNAS, ARID1B, ATXN1, FEN1, FANCB, CHEK1, MSH6, ARID1A, ETV6, BRCA1, XRCC2, APC, DCLRE1C, ACVR1B, MAML1, CREBBP, RAF1, TDP1, EXT2, FGFR4, CDH1, SDHD, NOTCH1, KMT2A, PIK3R1, TP53, MUTYH, RAB17, SRC

Column: NIHMS1010161-supplement-Suppl_Tables.xlsx-S1f-Unnamed_2
Caption: 9 clear-cell, 3 mucinous, 2 undifferentiated, 2 endometrioid, 1 mixed, and 9 unclassified subtypes (**Table S1a**)
Genes (457): MISP, MUC6, IGF2BP3, PHEX, MEN1, GBF1, SLC2A7, GRM3, BLTP2, PSMD6, PTEN, BLM, RNF43, ARID1A, WNK4, PIK3R1, QRICH2, FNDC3B, PPFIA2, VGLL4, RIPK1, OR1S2, FER1L6, INTS15, TRPM8, NCOA2, SLC1A6, AXIN2, L1CAM, NUTF2, NADSYN1, EPHX1, NOTCH2, TBX18, ARID1B, GDF6, SSC5D, SELENBP1, GPR50, SON, SMAD2, LAIR2, GPR17, PSKH1, OR51L1, TP53BP1, SH3PXD2B, TEX14, GRIK3, SDHAF2, TP63, GAD2, SIM1, TLL2, ZNF831, BRCA2, LACTB, EBF3, TMIGD1, NCKAP5, ANKRD33, FBXW7, CYP11A1, FLG, COL11A1, ZNF248, ZNF30, TP53, MMP12, KRT34, ANKRD40, EPSTI1, ERCC2, SPTA1, SLC2A6, ELMO2, PREX2, LINGO4, GPR34, ADAM20, KBTBD6, ZNF280A, DICER1, SLC7A8, MSH6, ANKRD13C, MYH11, KRTAP12-2, TRRAP, BARD1, DCDC1, BCL11B, EXTL3, RD3, ABCD1, FCGBP, ACAA2, ERBB2, UNC13C, SLC22A14, SLC4A10, DDX39A, ROBO2, KRTAP12-1, GUCY2F, CHIA, TUSC3, SLC14A2, MED12, ZNF229, CRB1, PIK3CG, CSTF1, EPHA1, NOTCH4, HOMEZ, FBN2, SMAD4, ANK3, SHPRH, STARD10, EWSR1, DIABLO, MNAT1, SMARCA4, PIK3CA, ALKBH2, CD5L, SUSD3, FLG2, CCDC54, PCMTD1, KMT2C, FMO3, WRNIP1, RAD50, DSG1, ADCY1, KCNH7, FASTKD2, TYK2, PCCA, STK11, SYT16, ATXN1, AFF2, BAP1, SPEF2, PRSS3, ABCC1, PPFIBP2, NOTCH3, GSDMA, CCDC141, PHIP, WNK1, BTRC, NR2C2AP, NEDD4, DCC, CDKN2A, SCN8A, DNER, PMS1, OR10J1, IRS4, ADAMTSL1, ERCC5, SLC43A3, TBC1D2, POLG, GRM8, EMSY, NAA16, NTSR2, SNX13, CDH18, PI4KA, GNMT, FANCD2, FLCN, HAO1, FHIP1B, MEF2D, KDM8, KIF16B, ZFHX4, NRAS, IGHMBP2, NRP2, WDR62, ROS1, CPLANE2, MDC1, LSS, SLC39A14, USP34, KIAA1958, OR6C6, SLC24A1, SHROOM4, CCND1, C2CD2L, TOP1, HNF1A, ERBB3, SEMA3D, BAZ2A, KIAA1217, CEMIP2, EYA2, MEIS3, PER1, ERCC3, RPA1, KCND1, ZNF382, SORCS1, TSC2, COL1A1, DCP1B, NAA35, PLA2G12B, PTGER4, ATF6, AMBRA1, PCDHA5, FCRL1, IQCJ-SCHIP1, DNAH1, EP300, RFX2, LRRC8E, COL4A5, SLC24A2, RET, MYO10, NCOR2, MYCL, CDC25B, POLQ, KIF1A, FANCL, DAAM2, PDE4DIP, PLPP7, STAG2, RASGEF1A, CACNA1S, SMAD3, COL4A6, PPP2R1A, REST, CSPP1, SIK1, NPC1L1, TGM2, VHL, CLCN1, RNF152, BCL9L, MTMR6, TRUB1, GBP6, SYCP1, MLH1, SLC7A14, POLN, FANCM, DOCK2, PDGFRB, BUB1B, ERCC6, POLM, LAIR1, POLD1, PTPRS, RTF2, FTCD, RHBDF2, BRAF, PIGN, DOCK5, COX10, ACAT2, MYORG, C1QTNF9, CPA4, RSBN1, SHMT2, GRB14, CSF2RA, SAMD9L, CCDC93, NBN, ZDHHC1, ZNF556, MAMDC4, SIGLEC10, CYP11B1, ANK2, NRDC, HYDIN, RB1, ABCB11, TRIM65, NFE2L2, RPTOR, CCDC15, CHIT1, ENPP4, ZBTB4, GPR158, EIF2D, HOXD12, NOTCH1, MYCN, NID1, PRLR, ZNF415, AXIN1, RBM47, NUP50, ODAD2, VWCE, LZTS1, SEMA5B, IDH2, DRD4, CREBBP, ASCC3, PPP3CA, PROZ, HACL2, MSH3, PLXNB2, SLC22A10, POU4F1, NLRP10, CNTNAP2, MSH2, BBX, RECQL5, KANSL1, PRKDC, DNMT3A, NF1, TM4SF4, RFX5, STRA6, SLC12A9, DTNA, TRIM37, RNF175, SLIT2, CD209, ZIK1, ABL1, MAX, IFIT1, AR, LOXHD1, ATM, MORN3, MCCC1, CNGA3, WRN, SPG11, PNPLA3, PIAS4, SMARCC1, TASP1, MEGF11, GLI3, POU3F4, FYB2, BRCA1, GXYLT1, TOX3, TAS1R2, ZBTB7C, PPP5C, KRT3, ALDH16A1, NCSTN, AKAP6, KCTD6, ZFHX2, SLC22A8, SMO, FGFR3, MNS1, TENM1, FAT1, CORIN, NETO2, BCAS1, JAK1, KMT2A, ARHGAP27, MYOM1, IGF2R, NES, VPS13A, CHEK1, NDST4, PPM1D, CLEC4E, POLK, TBC1D8B, BMS1, ADAM21, FBXO2, CTNNB1, NSD1, EEF1A2, RIMS1, BLTP1, B4GALNT2, CD96, MIDEAS, NUP153, APC, PNMA3, CDAN1, KIF3A, NIBAN3, ANKRD11, TENT5C, ZAN, NEIL1, USH2A, LAMP5, RAD1, MUC20, RELN, JAK2, PRSS53, ZNF45, ZDHHC6, USP21, ITPR3, ZNF426, OGG1, TSHZ3, RSPH6A, RAB17, TCF3, RAD23A, GCSAML, INTS1, ALDH1L1, USP26, KRAS, ADCYAP1, LRRN4, MLH3

Column: NIHMS1010161-supplement-Suppl_Tables.xlsx-S1g-Unnamed_8
Caption: 9 clear-cell, 3 mucinous, 2 undifferentiated, 2 endometrioid, 1 mixed, and 9 unclassified subtypes (**Table S1a**)
Genes (12): NOTCH4, MYC, H3-3B, CCND1, ASXL1, ERBB2, ATM, FGFR1, KRAS, NRAS, CCNE1, AKT2

Column: NIHMS1010161-supplement-Suppl_Tables.xlsx-S1h-Unnamed_7
Caption: 9 clear-cell, 3 mucinous, 2 undifferentiated, 2 endometrioid, 1 mixed, and 9 unclassified subtypes (**Table S1a**)
Genes (291): MACF1, KIRREL1, RAB31, CSMD1, REPS2, SPTA1, LARGE1, ERBB4, NALF1, PRKG1, CCNY, FBLN2, CCDC190, KIAA1217, ADAMTS19, PALLD, ATXN2, PRRX2, NBEA, CSMD3, RGS6, UBE2K, CYP4F2, ADGRB3, WDR7, CDH13, ALPL, GLI3, PLXNA4, LRBA, SGPL1, NBDY, CTNNA3, UNC13C, HS3ST3A1, CDH18, LSAMP, IKZF2, TNFSF13B, BICC1, SUCLG2, ACOT7, ERAP2, MECOM, MLIP, GUCY1A2, IL1RAPL2, PTPRK, MARCHF11, SEC14L4, MAGI2, RPS6KA2, CWF19L2, ACSM1, PPP3CA, ESR1, SMARCA4, LZTS1, SAYSD1, NOL4, BRWD3, CCDC146, GPHN, HMCN2, CCSER1, ACTRT1, RYR3, PRIM2, FBL, ST6GALNAC3, C2CD2, DLG2, LRMDA, UCHL5, PUDP, NF2, ZSWIM6, ZDHHC15, IL1RAPL1, NOS1AP, ATRX, CAMK2D, TTC6, PPP2R2A, GALNS, TNFRSF9, ZFP2, IMMP2L, UBE3A, METTL15, WNK1, BCAS1, MACROD2, ZDHHC11, RAPGEF6, GRIK2, CTNND2, RPS6KA6, MARCHF1, ZNF883, SCFD2, ANKS1B, CNTN5, NIPBL, WWOX, KCNN3, FGD4, PAWR, GLS, PAPPA, PDE4D, EGLN1, RAP1GAP, CRABP1, DIP2C, LBP, CR1L, CHD7, NDUFAF2, ERBIN, SPAG9, FGF13, RAD51B, POLR3B, MAP3K1, NEGR1, TMEM117, C6, MYADM, MAP1LC3B2, ZBTB20, TMEM123, RASSF9, PTPRT, KHDRBS2, KMT2E, SLC25A13, DPYD, MRTFA, SEPTIN7, SYNE1, GPC6, OPCML, EYS, ABCA13, LRRFIP1, DYRK1A, TANC2, FHIT, ATP11A, CUX1, PPM1L, PEAK1, SLC11A2, GPC3, MTAP, XRN1, STXBP6, FMNL2, MCU, ADAMTSL2, HDAC9, CTDSPL, EZH2, INSYN1, ALLC, MID1, TENM4, ZNF721, PTPRM, ONECUT2, XPR1, SLC9A7, ZNF385B, CDK13, B3GAT2, PKD1L2, TRIM7, AUTS2, EMP1, PROM1, SDK1, ENTREP2, CANX, KDM4B, NRCAM, PDLIM1, GLT1D1, C1orf87, RNF13, FSTL5, SPATA21, COL4A1, NR3C2, TKT, NFIC, GRID1, GRM7, GRIA4, STX8, L3MBTL4, GPM6A, PTPRG, HHAT, PHKB, CUL3, SUMF1, LIN54, CDKAL1, EPHA6, TGFBR2, DENND2D, CADM1, UGGT2, FGF5, LIPM, SMYD3, TRDN, SMCO2, PTPRD, MGAT4C, GAS7, FOCAD, NID1, ABHD17A, MXI1, HDAC8, NPAS3, CDK17, HDX, ASCC3, ATAD2B, RHBDD1, KCNIP4, AGAP1, VRK2, NBAS, SMAD3, MSRB2, PRKN, WDR37, RBM47, STK11, STAG2, DPP6, FOXP2, PPFIA1, PTPRN2, INPP4B, NF1, ZNF700, ADGRL2, LINGO2, RBM25, DMRTA1, PCDH7, HMGCLL1, VCX3B, SMG1, USP18, CELSR1, INPP5D, SMG7, VSTM5, AGBL4, SMARCA1, PLXDC2, EXOC4, LRP1B, ZNF609, GUCY1A1, CRPPA, SCNN1B, CIMAP1B, UTRN, RB1, LDLRAD4, LUZP2, GPC5, CKAP5, DMD, RAB32, DIAPH2, TMEM114, PCDH15, CES5A, CNTNAP2, EVC2, MBD5, WIPI2, PAG1

Column: NIHMS1010161-supplement-Suppl_Tables.xlsx-S1h-Unnamed_8
Caption: 9 clear-cell, 3 mucinous, 2 undifferentiated, 2 endometrioid, 1 mixed, and 9 unclassified subtypes (**Table S1a**)
Genes (20): NOTCH1, ERBB4, BUB1B, CDC73, EZH2, RB1, MAP2K4, ATRX, STK11, TGFBR2, NF2, SMO, SMAD3, STAG2, ESR1, NF1, MLH1, SMAD4, CDKN2A, GPC3

Column: NIHMS1010161-supplement-Suppl_Tables.xlsx-S1i-Unnamed_7
Caption: 9 clear-cell, 3 mucinous, 2 undifferentiated, 2 endometrioid, 1 mixed, and 9 unclassified subtypes (**Table S1a**)
Genes (1198): NETO2, ZC3H15, MIMS1, MGAT4C, ABTB2, CELF2, UTP25, MECOM, PHACTR4, GEMIN2, ROBO1, BNC2, SGMS1, DENND1A, AHRR, SPARC, NME6, HIF1A, MET, KIRREL1, LRP2, AIFM2, BTBD9, R3HDM4, FGF13, ZNF700, SPAG9, PDE3A, PRP4K, CSTPP1, SLC6A5, BICDL1, ARHGEF12, PXDC1, FILIP1, ARHGAP44, NDUFAF2, SP3, CHD1, RCBTB2, NBEA, DLGAP4, GNG11, FSIP1, TP63, PIEZO2, HM13, ORC2, NSMCE2, CLEC2D, MCF2L, LAMB4, MYLK, CD200, MMS19, FMNL2, LRP3, TTC28, FAM194C, RARRES1, ACOT11, MLLT10, MED13L, RNF144B, PLEC, CLDN18, KAZN, EXOC2, CABLES1, RBBP8, HPS3, MSR1, NUP93, SKAP1, PTPN13, ATG3, KLHL29, RIPOR2, FBN1, TRIP12, TSLIG1, RASSF6, PSD4, SNED1, ELL, EPHA6, FRRS1L, LAPTM5, ARHGEF6, VPS33A, WNT7A, NFYB, MYBPHL, BLTP3B, ZNF696, ITCH, SMARCE1, TSC2, PDE6A, ITPR1, HDHD2, EXT1, SCFD2, CAMSAP2, PLD1, COLEC12, SNX29, AFAP1L2, STOX1, ZFR, SESTD1, SPATA13, MAP4, POR, ZBTB44, GRID2, GMPS, PLA2G15, KCNC1, TANGO6, ABCC9, PAAF1, OXR1, SMC6, R3HCC1L, ADK, SHROOM4, C4orf36, SANBR, PCLO, ACER3, POLR1E, USP48, PCSK5, KDM2A, GPR142, CLPX, USH2A, PRUNE2, MIOS, CCDC146, CRMP1, ENTREP2, SUMO2, PRXL2A, ANKMY2, SEC14L5, MYO9B, BABAM2, RAB30, PAK1, MEIS1, TFEB, PTPRN2, LPO, FNDC3B, MAST4, JAKMIP1, PAN3, RNF121, MPP7, MTO1, STAB1, CHRDL2, ACAD10, DPF3, DTNB, CRLF1, FGF12, UNC13C, COL6A3, MAP2K6, INSR, GIN1, ARHGAP21, NDUFS4, NUP210, RNF111, PIK3C2G, NOL4L, MIS18BP1, TAF2, NRG3, TAX1BP1, CCDC197, TPX2, DEPTOR, ELF3, SDK1, IZUMO2, APOL2, ATAD2B, INTS12, CFAP61, PHF20L1, ME3, JAG2, CHEK2, SEMA4A, EBF4, C3orf70, ACTR3, ITGB6, SOX5, ANK1, AVPR1B, ATAD2, NBAS, CTNNA2, GTF2IRD1, AKNA, PRKD3, KCNN3, SORCS2, KASH5, ZBTB38, KDM3B, GRAMD4, RUFY4, MNAT1, PHACTR1, ADCY10, SPATA21, FBXO28, SLC38A6, SEC16A, ZNF589, TMEM108, SMG5, RAB3IP, GPC5, EEA1, SLC1A2, EXOC4, SLX4, RPRD2, GALNT17, LRP1B, ATG13, PODXL, GABRA4, RC3H1, NWD2, TMEM63A, CCDC60, SLC35F4, ZFTRAF1, SAXO6, TWSG1, MACROD2, CD164L2, BACH2, BAZ1B, SLC38A10, ZFP36L1, URI1, SUPT3H, MYO3A, MYOF, HYDIN, TMEFF2, SNX4, SIDT1, LRRTM4, DLG2, FAM168A, NOTCH1, BMP7, VDAC1, HDAC4, AOX1, MYL4, ANKFY1, B4GALNT3, PRKAR1A, PPP1R9B, ASH1L, CREBBP, NHP2, CCM2L, SSX2IP, LRIF1, NFASC, SEC22A, SLC24A2, ARID3A, PBX1, SRD5A2, PNPLA3, CAPN9, MAP4K2, NKAIN1, RAB11FIP5, TMEM170B, KANSL1L, OBSL1, ATF6, RB1CC1, KITLG, UPP1, MCAT, FGFBP1, STK17A, ELL2, KRT34, PRPSAP2, DOCK7, BCL2L11, ANXA7, FGFR3, TCF7L1, GULP1, B4GALT5, TOX, SLC9C1, TTC1, LPP, NCAPD2, MAML3, SAR1A, LRMDA, SAP30BP, LYPLA1, SRGAP1, ELK4, ERBB4, NR2C2, LINS1, LRRC8C, KIF26B, SERTM2, DAB2IP, CRYL1, ATP9A, PLXDC2, MRTFA, GRM3, KPNA1, MYH10, BBS9, POLR1A, SYBU, COG6, MAP1B, PRKN, ATF7, RPTOR, LAT2, TXLNA, FHIT, ZNF610, PPP1R14C, IKZF2, ERC2, EBAG9, PON1, CTNND2, ACACA, COL4A1, RAPGEF6, NPAS3, PPP1R9A, SGSM1, NUP107, TTLL7, AGPAT3, SKAP2, USP15, TMEM232, CAB39, RALGAPB, LRP5, WNT7B, RILPL2, SYNGR1, ZNF300, SLIT3, UBE2R2, RASSF8, CCDC102B, KANSL1, TMC1, BLVRB, ZCWPW2, CNOT10, RFX3, LTC4S, TRAPPC9, TMEM260, PRELID2, IL12RB2, KCNV1, MAP4K4, DNAH6, FANCD2, PSME4, UBR5, PCDH15, KLF12, WWC1, NUCKS1, NBR1, RIPK2, DNPEP, HDLBP, FAM193B, FGGY, MAT1A, UGGT2, LRRC7, FZD3, BCLAF1, CORIN, SPTBN1, GIPC2, CFAP47, TUBD1, CDC42BPG, CIBAR2, FMO1, FBXL3, RIMS2, RETSAT, PUS10, AGPS, DDAH1, ADCY1, RBKS, IMPG1, VEPH1, STON2, SCAF4, TRAM1, BBX, SMOC2, SYT9, DYNC2I1, CARMIL1, DLGAP1, EEIG1, SEMA6D, FLNB, LAMC1, TAF3, BTD, RCSD1, PLPPR1, RYR3, GPRC5C, EPS15L1, CNTN5, MPDZ, SMYD3, TMEM268, RFX7, RNF14, OSBPL5, PBX4, HELQ, TSHZ2, PLPPR4, OSBPL2, SLC8A2, TSC1, TMEM200A, PCBP2, UBASH3B, SMARCAD1, LRGUK, WWOX, AFF1, TANC1, VPS37D, RUNX3, TMEM161A, SHCBP1L, TLN2, CPD, C1QTNF2, KDM4B, MUC16, ARHGEF38, TM4SF4, RGS10, KIDINS220, MEF2D, DYNC1I1, CLDN12, SDHAF1, PDE8A, CPXM2, FHIP1A, SVIL, GNB1, ZNF503, FBXO42, SVOP, TBC1D5, PPP6R3, ILRUN, KRTCAP2, COL4A6, NRXN3, VPS45, WNT3A, TERT, CSMD1, ARL4A, PDE11A, SIMC1, MITF, NCKAP5, WIPI2, MYB, BAG4, SDC1, LY86, ATG5, SAMD12, PRDM12, SDK2, SPEF1, APBA1, TRAF3, SULF2, ABI1, FSTL4, ACSM3, ANKS1B, THSD4, PKP4, KDM5B, SPON1, RUSC2, FBLN2, RSU1, DLX4, RALGPS1, CD2AP, DNTTIP1, SUSD3, SEMA5B, UPF1, VIPAS39, MYH13, ASRGL1, VDAC3, ARMH3, PLAGL1, ASAP1, FAM162A, GDF6, OR4K14, PDIA5, SFI1, TENM2, SLC2A9, THRB, TGFB2, RORA, CHKA, MAST2, GAK, NECTIN2, XRRA1, ADAMTS20, CALD1, CASQ2, GPR180, GNAI2, DRG2, ATP7B, GRM8, FAM193A, STIM1, DAB1, ADGRF5, SEL1L2, PXDN, CHST7, CSMD3, WASF2, DMD, HIPK3, GRIK3, RBM33, CUL9, HERC1, MSRA, WDSUB1, PARD3, KLC2, OPRM1, PADI4, SETD5, VPS54, SUFU, SMARCA4, DPP10, SGCZ, POC5, RRM2, LRRC4C, CPLANE1, FAM53A, AFG2A, CBFA2T2, HPCAL4, SLC25A12, LMNB1, GALNT15, SPPL2A, POU2F1, CERS6, LYPD1, TRPC4AP, FAM76B, EVL, BRWD3, CMTM8, ATF3, MLKL, LDLRAP1, DCDC2C, FCGBP, ATP10B, KHDC1L, KHDRBS2, KPNB1, ARMH1, TNR, GPR107, EVPL, NEGR1, FGF14, GPR39, MIPOL1, INPP5F, SHANK2, ACYP2, CDK5RAP2, CCDC80, OLFM3, CHMP4B, CKAP5, RNF10, ALMS1, GRIK4, PKD2L2, TEAD4, PPP2R2C, KIAA2012, CDK13, NCOA2, FAM131C, FAM219B, BCL11A, RASA2, KCNK17, MYO1H, SUZ12, RGS3, CABIN1, CSF1R, SPIDR, FGF9, TSC22D1, ACOXL, EPHX2, COBLL1, PDGFRB, CYTH3, AK5, WDR25, MORN3, CNR2, RHBDL2, PRDM10, KCNE5, DCUN1D1, PSMA6, RSRC1, MTFMT, GABBR2, ESR1, CCR7, GPC4, KIF16B, CHD9, ITSN2, EMILIN2, UBALD1, SGPP1, INPP4B, AOPEP, CLEC4C, DLC1, LAMA3, WHRN, CDC5L, SPTA1, BMPR2, GREB1L, IQGAP1, SORL1, HPCAL1, RBMS1, ZFYVE9, ADCK1, NAALADL2, PTPRD, STX3, LTBP2, CNTNAP2, TRIM67, PLEKHA6, LELP1, NAP1L4, SEC24C, RGS9, CCND1, SNTB2, MAML2, ATL1, ELAVL4, AQP9, ZNF407, IGF1R, EHD1, DGKD, ZNF619, PKNOX1, FREM3, LRRC69, STRBP, IQSEC1, SNX25, CHID1, CTNNA3, PCCA, IMMP2L, SLC38A1, UFM1, ANKRD28, PKHD1L1, GLIS3, DDX46, MEGF11, GREB1, NECTIN3, ITPK1, ARID4B, ITPR2, RHOJ, NDUFA11, FMN1, POU6F1, CLEC19A, NEK6, YTHDF2, SORBS1, SPRED2, HIVEP2, NALF1, ARHGEF17, TMED10, CBLB, TAOK1, GABRB2, ZNF148, GAS7, SFTA2, STAM2, CLIC2, EFNB3, RYK, OTUB1, HORMAD2, BHLHE40, ARID2, PLXNC1, VPS13B, BAZ2B, NME7, FHIP2A, RNF8, EBF2, CMTM6, ZNF385B, PRKAG2, IHO1, SLC15A1, AHCYL2, SHROOM2, HMBOX1, CAPN2, ICAM3, AGAP1, MATR3, GMDS, KALRN, CCDC8, ANKFN1, AKAP13, DTNBP1, UPP2, ZBP1, RPAP3, MTAP, FCHSD2, ARMC8, UBE2D2, PTPRJ, FAM222B, RABGAP1, MAPKAP1, ITPRIPL1, REEP3, RANBP17, DEGS1, SLCO2B1, MTMR12, CUBN, KIF2A, CRTAP, ZNF292, MTSS1, TMEM63C, CELF6, COL8A2, HS6ST1, ELOVL6, AK8, PPFIA1, SMR3A, ASTN2, DOK3, CST3, REV3L, GPR119, CHN2, ABCA7, BSPRY, ASB16, EPHA2, NPL, PLXNA4, ZNF518B, CLTCL1, NRF1, DCLRE1C, CYP46A1, OSCP1, MAGI2, DYDC1, RPTN, SFMBT2, STK4, CALB1, CNBD2, GDPD5, DIS3L2, NECAP2, FBXO32, UVRAG, C1orf53, PBLD, LYPD6B, CNTN1, RUNX1, MYT1L, KIF18A, MUC21, CHRM1, CCSER1, FGF18, BTBD16, TPST1, EPB41L5, SLF2, UBE2H, DOCK3, CAMTA1, NARS2, FLYWCH2, TRPC5, GAP43, GYPA, AGL, LSAMP, SNTG1, GRHL2, GALNT13, NUMB, FRMPD4, EPB41L4A, ARID5B, MAP3K1, NLRX1, PKDREJ, SFPQ, FAM13A, ALDH8A1, DHX34, HMG20A, GOLPH3, PCTP, MTCH1, ADGRF3, KSR2, KLHL14, GRB7, ID3, PXMP4, SEZ6L, KCNIP4, CAMK2G, PAPOLA, CCDC6, SLC13A2, PCNX1, SLC35A3, MLPH, TMEM182, ARHGAP35, RRAS2, KIF3B, MYCBPAP, SCN3A, FGF1, FRY, GRAMD2B, SCGB2A1, SH3PXD2A, SLC9A9, DNAJC1, LIG1, ZNF675, OSBPL6, ERBB3, GAREM1, MARCHF6, MYO15B, GTF2E2, PRKCH, SASH1, DCD, CPT1A, ANAPC2, RICTOR, CD3D, DEFB123, OXSR1, APBB1IP, RP9, LDLRAD3, ARHGEF28, CA10, ERG, GPC6, MSS51, TSN, ABHD17C, SLC9A2, RAD18, ATXN1, VRK2, CTCF, COL12A1, EP300, PTP4A2, NRXN2, NRG2, TRPC7, TRPC6, CEMIP, FOXC1, ARHGEF10L, PLAAT3, TANGO2, INPP5K, NF1, PDPR, IL23R, IKZF3, HAPLN2, CLEC16A, SMAD3, TBC1D23, MARK2, PRKCE, RAD51B, MOGAT1, MTHFD1L, DHX32, FOLR1, RBCK1, TRIB1, WDPCP, API5, CDR2L, WIPF3, ANKRD17, CDH6, OTUD4, CCDC170, STK24, DAP3, HS1BP3, CNTNAP5, CEMIP2, SAMD4B, ZSWIM9, MYO10, TLCD3A, CACNA1C, SEMA4D, ATG2A, CADM2, SEMA3A, USP49, MMP16, RCAN2, ALPK2, AUTS2, LFNG, BCAR3, GP6, BCR, NUP98, SMARCC1, CARD19, PHF3, ESRRB, SLC35F3, OR6K6, PDE4D, SRP68, IL1RAP, LINGO2, CHMP6, ZNF253, VPS13C, SLC25A33, USP43, SMCO2, COL28A1, ZNF45, TBC1D9B, IFNLR1, CDK17, HOOK2, CFAP43, ITSN1, NEDD9, ANO10, GSPT1, CHN1, MKLN1, HDAC9, SLC61A1, PEX5L, MAP3K5, ACAP2, EXOC6B, RECK, TENM3, CCNY, PACSIN1, PTPRZ1, LPCAT3, KCNQ1, OPHN1, SLC44A1, POLA2, BRD3, LDB2, TBL1XR1, MTFR1, LRRC8B, SLC25A42, PLPP1, MAPKBP1, RETREG2, TRAF2, RSPH9, SGCG, USP37, BPIFB4, ZBTB17, GCLM, PIGV, NUP35, WDR43, RERE, DGKB, SYTL1, FCGR2B, CUL2, PAX2, ELMOD3, STK40, CCNG1, ACTN4, KIAA1217, SLCO2A1, PKHD1, DDX6, C1orf198, NTN4, DPH6, SP6, SLC9A4, LUZP2, NPW, STARD13, ZNF383, ESPL1, CD9, PTTG1IP, NPHP4, TBC1D1, NIBAN2, RALY, EEFSEC, ACOT7, RBPJ, HS6ST2, FARP2, CLASP2, YWHAG, MARVELD2, FKBP5, RNF157, ZBTB7A, VSTM4, KCNB2, SLC1A3, ZNF101, CLDN11, GDA, ETNK1, FBLIM1, UBP1, RASGRP3, SIL1, CMIP, BTLA, PLB1, TMEM184B, GPR65, KIAA1549L, HCN1, CLEC9A, ABHD3, SMARCA2, SIPA1L3, CRIM1, RCN3, GRHL3, STEAP1B, ERCC6L2, TOMM20, SST, MIX23, PEF1, CLIP2, IPPK, NELFA, GK, NAPEPLD, MLIP, LAMA2, C13orf42, DDX50, RBM20, ZCCHC3, LOXHD1, ALKBH8, LIF, PACSIN2, TMEM131, CADPS2, SFXN1, EHF, DYM, DLGAP3, ABCB1, ZNF710, ANKS1A, RNF220, TRPC4, GSG1L2, SDC3, GLTP, BICD1, DIP2C, RNF144A
